Paper: PMC9871836
Gene lists read by software from the paper's tables and supplementary files (Rummagene). Names were converted to human gene symbols, whatever the organism studied; row order is not kept.

Column: DataSheet1.xlsx-Table_S3_a-FromNode; DataSheet1.xlsx-Table_S3_b-Symbol
Caption: Click here for additional data file
Genes (624): GOLGA8B RPL38 EXOSC8 MTSS1 PGLS BTBD6 CRYBB3 RABEP2 ITM2C HSPBP1 E4F1 ARGLU1 MYDGF CYP51A1 TMIE MAS1 STS DHRS7B FAM50A KLHL17 THSD4 FBXL15 ATP5MF NEIL1 AP3B1 DDX41 LRRN3 SYNC DOCK9 NTF4 TMEM125 VAV3 KRTCAP2 IDH3G ETV3 SPG7 TSLIG1 SLC37A2 CYSLTR1 LCN12 TMTC1 PTGDR RND2 ZNF580 ELP5 LEPR IRS1 RASA1 TMEM91 TMED3 INTS11 HIF3A CLDN15 PRDM2 KLHL20 AMPH PPP1R7 LMF1 PARP6 GPR37 CORO2B P2RY12 TONSL CTDSP1 DNPH1 SLC8A1 PRKDC KLF11 GCOM1 KITLG PLB1 ZNF419 TSPAN2 MEGF9 PTRHD1 PNMA6E PAOX KRT5 SMAD3 ZNF354B WDR49 AP4B1 LCAT VANGL1 WRAP73 PAK5 ARID1A OSGEP CLBA1 CIB2 PGR HPX MAL MOV10L1 SCAPER SLC5A3 CTNND1 CLDND2 CORT AGAP3 RALY GSDMB TMEM234 LPP BBLN ZNF783 SNX29 ITCH CHMP1A WDR45 STAT5A PEAK1 ZFYVE26 CCBE1 STOX2 PCDH7 HMG20A CCNL1 HR TMEM120A PIK3C2G BMPR2 QRICH2 TM7SF3 PCSK7 INO80C CDC42EP2 MRPS26 TMEM35A SNAPC2 GPR61 SLC16A2 ARSJ SYT11 SLC38A5 KIDINS220 GLB1L2 SLC16A5 RBM39 KDM5A CPNE7 COPE SLC1A5 CIB1 NF1 ZNF804A NTN1 KCNJ15 CD1C AKR1A1 THOP1 ARHGEF16 FASTK SCRN2 SORBS1 PCYT1A ZYG11A ZGLP1 FAAP20 CSAD RBM5 MSN SYTL1 BGLAP TPM2 BRAT1 UBR1 C19orf53 CROCC CACHD1 TMEM210 GMPPA AP2S1 SLC25A14 ANKHD1-EIF4EBP3 PCDHGC3 HNRNPH1 CNTNAP1 USP46 CORO1C GBP1 TRHDE CCDC22 DPM2 GIGYF2 TBC1D8B ARMH1 KIAA0825 ATCAY OSBPL10 PALLD RAG1 SHF ADAMTS5 MBLAC1 FCRLB ANKS3 UGGT1 BSG CDH3 SCML1 MYO5A DENND6B UQCC5 CFAP410 CXCL17 LRFN5 EMILIN1 COX19 HIPK1 CHTOP PPOX TBC1D2 MUS81 PSMG4 OXR1 SERPINB9 ECHS1 ATP5MJ ZNF699 ECHDC2 DPM3 LENG1 TBC1D10C PUS1 SPTBN1 DTNB COL17A1 UNC5CL ERCC1 AFF2 CCDC180 EP300 RORA TMEM106A OPRK1 PELP1 WIPF2 GALT TNC SCART1 DDX56 LSM10 GBP6 LONRF3 FAM90A1 AURKAIP1 FMO4 TLR1 FAT3 HAUS7 MIGA2 FKBP15 SHISAL1 CTU2 FAM168A CHADL PFDN5 TXNDC5 FIS1 CCDC150 CASP1 SMARCC2 OR52N4 RBM43 AKAP8L SLC25A27 FHIP1A NR2F6 HAAO TMED9 KLHL13 FBXL8 DHX34 ZNF532 CIAO2B VSTM4 BRINP3 EFNB1 LRRC56 RAD9A TFPT RGL1 GSTM4 CCDC157 RUFY4 CARS2 OLFML2A PCDHGB2 HM13 ITGA2 CALD1 C20orf204 ADAM22 WASHC1 HLF ATP10D NECAB3 BOLA2B DNAAF10 MTF1 RAB17 MRPL41 PNKP ARHGAP20 ECRG4 ZXDA SPOCK3 RIMS3 TRIM73 DMAP1 TMEM11 NDUFB11 ANKFY1 STAM GPR161 BOD1L1 DCUN1D2 NAA10 KAT6A RPS6KB2 GUK1 CHRDL1 POFUT3 TRMU TIGD6 GAPVD1 MCFD2 PRSS12 MUC4 MFAP3 ZFAND3 MITF NDUFAF3 CDK5RAP3 CYBC1 TEPSIN MYG1 SHPRH MIB2 COL23A1 ACVR1 CHMP3 PPARGC1B PIP4K2A C8orf88 HGFAC PRR5 CASTOR1 VAMP3 L3MBTL4 GSN ATAD3B MTA1 HEATR5A FITM1 FKBP8 KCNQ4 ASPSCR1 TNFAIP3 FAM89A TET2 RAB11B LRP4 VSNL1 MICALL2 FAXDC2 GSTM3 ARL6IP4 MEF2C TRPM4 OGN CRYAB ZNF366 KCNS2 REEP1 NR2F1 IL17RC CFI TMEM219 PPCDC STKLD1 PEMT LYSET LILRA1 LY75 CCN6 SQSTM1 GNAL ADA2 SPTAN1 CDK10 ZNF157 KIT CD109 LMBR1L MOK JAK1 KATNAL1 MARF1 CYP2D6 TRAPPC12 SGCG PCYT2 AJUBA GON4L FBXL14 ZBTB48 DIP2C PSD2 ADAT1 CPM SYNPO2 OCEL1 ZNF446 MXD3 GABBR1 EIF4EBP3 ZSWIM8 FKBP11 ST3GAL5 SLC25A29 ZNF860 SEMA6D ZYG11B ZNF862 MPST FAT2 TRIL FIZ1 HYI CHPF WWC2 SNRNP35 DGUOK NUBP2 RBM42 TREX2 GCNT4 LFNG SEMA5A ISL1 NPHP3 TMEM160 IL13RA1 GSDME JAK2 PJVK CSMD3 KLHL5 PPM1L FGD6 LRRK2 EVC PLPP7 CRACR2B MUTYH UBE4A RASSF9 STK11 MCC KLRD1 CAMK2B ACAP3 HOXD10 RPS6KA3 AAAS RND3 GGA1 DDX60L ETV2 DNAAF9 SRPK2 OPN1SW TEAD1 TNK2 BTN3A3 ZNF551 AMY2B PEBP4 IFT27 CHIC1 ACSF3 PLS3 PLN EVPLL OXER1 ZNF444 TJAP1 PRDM5 LDB3 PCDHGB7 SLFN12 DAGLA ARHGEF12 IQGAP1 INKA1 RASD2 CFAP70 PNMA8A POGLUT3 FBLN1 ATP5ME ACY1 GNRH1 TSR3 TRPC4 NBEA IFT43 RASSF7 UBALD2 ABCA10 DMD TMEM139 TGFBR3 PLEKHA1 KRT4 CFL2 CDPF1 NAA60 THAP7 CLK1 CYP11A1 TFIP11 TSTD1 ROCK2 APC DENND2C LYST CHM ATL2 SLC23A1 STAT5B DDX39B MECOM STARD5 CIAO3 RNF25 CMIP SLC35A3 ZNF414 ADAT2 TANC2 NECAB1 CHST3 BMP2K FAAH REV3L ELMOD1 GCLC TGFB2 PKHD1L1 XAB2 TRAPPC2L PON3 TOM1 SNTA1 CLMN IZUMO2 TMLHE ARMC5 LACC1 JMJD8 ARMC12 RPP21 ABO SMS PCNX1 TADA3 TRMT2A RSRP1 COL9A1 HFE TECPR1 CCDC158 ZNF579 NPC1 PPP1R12B ARHGEF39 ANO1 GSTZ1 BLOC1S1 KMT5C SFSWAP ZGPAT GSS COQ4 FAM193B SLC35D1 GNPTG FBXO21 PTCHD1 TRPS1 PTPN14 SETD4 SPATC1L PKN2 MFSD12 MZT2B GPR150 IDH3A MPP3 MIEN1 CLIC1 ZNF226 MVD SLC67A2 CASQ1 GPR107 RPL36A ERAP1 PRRX1 MALRD1 SLC1A6 CRYBB2 ARHGAP24 ATP2A2 SLC16A7 WNK1 PACSIN3 BORCS8 MCAT AKAP11 TMEM213
